Gene lists read by software from the paper's tables and supplementary files (Rummagene). Names were converted to human gene symbols, whatever the organism studied; row order is not kept.

Genes (236): PLPP1, GALT, PACS2, MUC13, HOXA10, PTPRG, CASZ1, PRKD2, DVL1, CDHR2, VPS25, IQGAP1, GNG8, SLC17A5, TSPAN17, DNAI1, TRPM1, ITPK1, STRN4, KATNB1, SNORC, ACTR2, SEL1L, ABCG5, NUAK2, CPTP, NPW, IL11RA, DYNC2LI1, BRF1, SMU1, MADCAM1, HOXA9, CDC34, SCN5A, HOXA13, HOXA7, LY86, NFATC1, TNIP2, CNTD1, DNAJB5, INTS11, AFAP1, HOXA2, GZMM, TSC2, BCL2L13, ABCG8, SH3BP2, RMDN2, RAMP2, MINDY4, RPL3L, FGF22, CDC50A, BTBD6, AARSD1, GIGYF2, EBF3, SSTR3, CNTFR, PKD1, CCDC62, KIAA0513, RPP25L, LRRTM4, WNK4, KIFC3, BUB1B, TAS1R3, PKNOX2, MTO1, UVRAG, TBL3, ELMO1, EEF1A1, CYP1B1, CABLES2, AQP1, ACAP3, CTIF, SEMA3C, NOXO1, IQCE, CPN2, SDF4, PLEKHH2, PITPNM2, ZBTB49, RNF126, VPS13A, MSRB1, GPRIN1, EZH2, ITGB5, CDH6, PDIA4, CNIH3, G6PC1, NHERF2, SCN10A, OSBPL2, ADRM1, HIP1R, NUDT14, LAMA5, GNA14, NBPF3, ADD1, STT3A, DSTYK, OTUD7A, B4GALT1, JAG2, ATXN7L1, BECN1, PTGIR, COX7A2, HOXA6, ETV5, MYO18A, SMAD7, SRP14, AOC2, TPGS1, TTLL10, C1QTNF6, LFNG, NDFIP1, LRRC15, DRC7, CNGB1, MKRN3, ARID3C, PTGES3L-AARSD1, MTREX, B3GALT6, CD36, NDN, C1QTNF12, RPS2, KLF13, HOXA11, ZNF598, VPS37B, PIPOX, ABCB9, HOXA4, STX18, RBFOX3, EI24, TIMP3, BMF, DACT3, KSR2, APOL1, SORCS2, DCTN3, RPS21, CALM3, KLHDC8A, HSPA14, LRPPRC, CDNF, ELFN2, UBE2J2, FBLN1, MTMR10, TMCC2, PSME3, ALPL, ATP6V1E1, TRA2B, CRTC3, CHGA, SLC25A18, EIF4E1B, HMGCLL1, BMP5, AOC3, SCNN1D, HOXA1, SNCB, COA3, BSG, GRID1, SPINK4, PEBP4, SIGMAR1, SLC45A4, DIO3, FEZ1, FSTL3, HOXA5, SPRED2, ENHO, RNF151, RBBP8NL, RAC2, PAX2, CYTH4, CIBAR2, HCN2, PUSL1, GHRHR, GFER, EIF2AK4, HOXA3, ARL6IP4, NSG1, SYNGR3, FAM193A, MAGEL2, NTHL1, RXRA, TNFRSF18, MYH9, COL12A1, BRAT1, TNFRSF4, GRIFIN, APOL2, UMPS, FAM107B, OGFOD2, RPTOR, GPR20, NGEF, CHST12, CECR2, NDUFB10, SIK1, SYN3, POLRMT, PDE10A
Column: ncomms8211-s6.xlsx-Sheet1-Unnamed_1
Caption: Supplementary Data 5Differential expression analysis and GWAS association of candidate genes

Paper: PMC4544751
